Paper: PMC3738003
Gene lists read by software from the paper's tables and supplementary files (Rummagene). Names were converted to human gene symbols, whatever the organism studied; row order is not kept.

Column: v1.xml-Table_1-Gene
Genes (27): ABCC6, AKR1C2, BCR, CFC1, CHRNA7, CNTNAP3, DPP6, DUOX2, FANCC, FLNC, GTF2I, HERC2, NCF1, NQO2, OCLN, PLEKHM1, PRODH, RANBP2, RTN4R, SBDS, SDHA, SORD, SPECC1L, SPTLC1, STAT5B, TAF1, TMLHE
